Source: Rummagene, which extracts columns of genes from supplementary tables. Genes are given as human symbols even where the study used another organism, and not in the table's order.

Genes (431): AAK1, ABCA1, ABCC3, ABCC5, ABHD2, ACACB, ACER3, ACOT11, ACSL1, ACTN1, ADARB1, ADCY3, ADGRD1, AGAP1, AGAP3, AHNAK, AKAP6, ALCAM, ALOX15B, ANKRD10, ANKRD12, ANKRD28, ANKRD6, ANOS1, ANXA2, AP2A2, APBB2, APOC1, APOE, ARAP1, ARHGAP10, ARHGAP18, ARID5B, ASAH1, ASAP1, ASTN2, ATF3, ATG16L2, ATG7, ATP1B1, ATP1B3, ATP6V0A1, ATP6V1C1, ATP9A, ATXN1, BASP1, BEAN1, BICD1, BLVRB, BNC2, BNIP3L, BTG1, C5AR1, CADM1, CBLB, CCL3, CD163, CD83, CD84, CD9, CDCP1, CDK14, CDR2, CDS2, CDYL2, CERT1, CHSY3, CLEC5A, CLIP4, CLMN, COLEC12, CORO1C, CPM, CPNE8, CPQ, CPVL, CR1, CRTC3, CRYL1, CSGALNACT2, CTNNB1, CTSB, CTSL, CTSS, CUEDC1, CXCR4, CYP27A1, CYSTM1, CYTH1, CYTH3, DAPK1, DDHD1, DDX60L, DENND2D, DENND4C, DGKH, DIP2C, DMXL2, DNAAF9, DOCK1, DOCK5, DOP1B, DPEP2, DPYD, DTNA, DUSP1, DUSP10, DUSP16, EDA, ELL2, EMILIN2, ENOSF1, EPHB1, EPSTI1, ERN1, ESR1, EVA1C, EYA2, FAM107B, FAM110B, FAM135B, FAM20A, FAM20C, FARP1, FCGR2A, FCGR2B, FCHO2, FGD6, FGGY, FGR, FLT1, FMN1, FMNL2, FN1, FNDC3A, FNDC3B, FNIP2, FOS, FOSL2, FOXP1, FPR3, FRMD4B, FRRS1, FTL, GALM, GALNTL6, GAS2L3, GAS7, GCLC, GFOD1, GGA1, GK, GLDN, GLUL, GNA12, GNA13, GNG12, GNS, GOLIM4, GPATCH2L, GPD2, GPNMB, GPR137B, GPR155, GRAMD4, GSAP, GSDME, GTF2IRD1, GYPC, HERPUD1, HEXB, HGF, HIF1A, HIVEP1, HM13, HPCAL1, HRH1, HS2ST1, HS3ST2, HTR7, HTRA4, IFI44, IFI44L, IGF1R, IGF2R, IL15, INPP5A, IQCK, IQGAP1, IQGAP2, IQSEC1, ITGAX, ITSN1, JARID2, JUN, KCNAB2, KCNE1, KCNJ5, KCNMA1, KIFC3, KLF6, KLF7, KLHL6, KYNU, LDLRAD3, LGALS3, LGMN, LILRB3, LIMD1, LIPA, LITAF, LONRF3, LPL, LRP1, LRRK2, LSP1, LTA4H, LTBP2, LYPLAL1, MACC1, MACROH2A1, MAFB, MAN1A1, MANBA, MAP3K2, MAP4K3, MBP, MCOLN1, MCTP1, MDFIC, ME1, MFHAS1, MFSD1, MGAT1, MGLL, MICU1, MINK1, MITF, MLPH, MPP1, MS4A6A, MSR1, MTCL1, MTSS1, MX1, MX2, MYO10, MYO1D, MYO1E, MYO5A, MYO9B, NADK, NAMPT, NBPF1, NCEH1, NCF2, NHS, NHSL1, NOTCH2, NPL, NR4A3, NRP2, NUAK1, NUPR1, OLR1, OSBPL8, OTOA, P2RY8, PADI2, PARP12, PARP4, PARVG, PBX3, PCSK5, PDCD4, PDE4B, PDE4DIP, PDE7B, PDE8A, PDGFC, PDXDC1, PEAK1, PECAM1, PGBD5, PILRA, PLA2G7, PLAU, PLAUR, PLD3, PLEKHA2, PLIN2, PLPP3, PLSCR1, PLXNC1, PLXND1, PNPLA7, PPFIBP2, PPM1H, PPM1L, PPP1R15A, PRKAG2, PRKCE, PRKG1, PRR5L, PSAP, PTCRA, PTK2B, PTPN22, PTPRG, PTPRM, RAB27A, RAB7B, RAD51B, RAF1, RALGAPA2, RAP2B, RASGEF1B, RASGRP3, RASL10A, RASSF3, RBM47, RDX, RENBP, REV3L, RGCC, RGL1, RHOQ, RNF13, RNF130, RNF144B, SAMD4A, SASH1, SAT1, SCARB1, SCARB2, SCIN, SDC2, SDCBP, SEPTIN9, SERINC5, SERPINE1, SESTD1, SGK1, SGK3, SGPP1, SH3BP5, SH3PXD2A, SH3PXD2B, SIGLEC1, SIPA1L1, SLC11A1, SLC16A10, SLC18B1, SLC22A15, SLC2A9, SLC36A1, SLC37A2, SLC38A6, SLC45A4, SLC47A1, SLCO3A1, SMS, SND1, SNED1, SNTB1, SNX10, SNX24, SNX30, SNX9, SOAT1, SORBS3, SORCS1, SPATA7, SPATS2L, SPIDR, SPIRE1, SPP1, SQSTM1, SRGN, ST18, ST7, STARD13, STX3, STX6, SULT1C2, SUSD1, TANC2, TBC1D2, TEC, TENT5A, TESK2, TEX2, TFRC, TGFBI, TIPE3, TMCC1, TMEM140, TMEM144, TMEM255A, TMEM51, TNFAIP2, TNFRSF14, TNS1, TPCN1, TPRG1, TRHDE, TRIM14, TTC7B, TTYH3, TXNIP, UBXN2B, UGCG, UNC13B, VAV3, VPS8, VWA8, WDR91, WIPF3, WWP1, XAF1, XYLT1, ZC3H12C, ZCCHC2, ZFAND5, ZFYVE16, ZFYVE26, ZNF331, ZNF438, ZNF618, ZNF704, ZNF804A
Column: 41467_2024_46315_MOESM4_ESM.xlsx-DLAM_genesets-Unnamed_12

Genes (327): A2M, ABCC4, ADAM28, ADAMTS17, ADAMTSL2, ADGRB3, ADGRG1, AMOT, ANKRD22, ANKRD44, ANKS1A, APBB1IP, APMAP, APPL2, ARHGAP12, ARHGAP22, ARHGAP27, ARHGAP32, ARID1A, ATF7IP2, ATP11C, ATP2C1, ATP8B4, AUTS2, B3GNT5, BACH1, BCAR3, BHLHE41, BIN1, BIN2, BLNK, C12orf42, C12orf75, C1RL, C3, CA8, CACNA1A, CACNB4, CAPZB, CARD11, CC2D2B, CCDC50, CCND1, CD226, CDH23, CDYL, CEACAM21, CECR2, CFAP74, CHD7, CHST11, CLEC17A, CLEC9A, CLIP2, CMIP, COTL1, CPED1, CSF1R, CSGALNACT1, CTTNBP2, CTTNBP2NL, CX3CR1, CYFIP1, CYRIB, CYSLTR1, CYTL1, DAGLB, DEF6, DENND3, DEPTOR, DGKA, DHTKD1, DIAPH2, DIP2A, DIP2B, DOCK8, EBI3, ELK3, ELMO1, EMB, EMID1, EML1, EPB41L2, ERC2, ETS2, EXT1, FAM13A, FAM149A, FAM177B, FCHSD2, FGD2, FMNL3, FNBP1L, FOXN3, FOXP2, FRMD4A, FSCN1, GAK, GALNT2, GAREM1, GARNL3, GIMAP4, GIMAP8, GRID2, GRK5, GSN, HAMP, HCK, HEATR5B, HIVEP3, HK2, HPGDS, HRH2, HS3ST4, HTRA1, IGF1, IGSF21, IKZF1, IKZF2, IL17RA, IL1RAP, IL4R, IL6ST, INPP5D, IPCEF1, IRAG2, IRAK3, IRF8, ITGA9, ITGAM, ITGB5, ITPR2, JAK3, JAZF1, KBTBD12, KCNIP1, KCNK13, KCNQ3, KHDRBS3, KIF3C, KIRREL3, KLF12, KLHL18, KLHL2, LAT2, LDLRAD4, LHFPL2, LIPC, LIPG, LMO2, LPCAT2, LRIG1, LRP8, LRRK1, MAF, MAML3, MARCHF1, MARCHF3, MAST3, MCF2L, MEF2A, MEF2C, MKNK1, MLXIPL, MMRN1, MOB1B, MORC1, MPZL1, MRC1, MRC2, MTCL2, MVB12B, NAIP, NAV3, NCF1, NCK2, NCOR2, NEDD4L, NEXMIF, NFATC2, NLGN4Y, NLRP1, NLRP3, NRIP1, NXN, OGFRL1, OSBPL6, OTULINL, OXR1, P2RY12, P2RY13, P3H2, PAK1, PALD1, PCNX2, PGCKA1, PGM5, PHACTR1, PHACTR2, PICALM, PIEZO1, PIP4K2A, PIP5K1B, PLA2G4A, PLB1, PLCG2, PLCL2, PLEKHG5, PLEKHO1, PLPP1, PLVAP, PLXNA2, PMEPA1, POU2F2, PPARD, PPP6R2, PRDM11, PREX1, PRKCA, PRKCD, PRKD3, PSTPIP2, PTCHD4, PTEN, PTK2, PTPN14, PTPRE, PTPRJ, RAI1, RAP1GAP2, RASAL3, RASGEF1C, RASSF8, RECK, RGS10, RHBDF2, RHOH, RTTN, RUBCNL, RUNX1, RUNX2, RYR1, S100Z, SDK1, SELPLG, SEMA4D, SERPINB9, SESN3, SETBP1, SFMBT2, SH3KBP1, SH3RF3, SH3TC1, SHTN1, SIPA1L2, SKI, SLC15A2, SLC25A37, SLC2A5, SLC4A7, SLC7A6, SLC9A9, SLCO2B1, SMIM35, SORL1, SP140, SPATA6, SPECC1, SPNS2, SPRED1, SPTLC2, SREBF2, SRGAP1, SRGAP2, SRGAP2B, SRGAP2C, SSBP2, SSH2, ST6GAL1, ST6GALNAC3, STAMBPL1, STK17A, STK32B, STON2, SUSD3, SUSD6, SYK, SYNDIG1, SYT6, TAL1, TANC1, TAPT1, TBC1D1, TBC1D14, TBC1D4, TBC1D9, TBXAS1, TENM4, TGFB1, TIAM1, TLE4, TLN2, TMEM131L, TMEM156, TMEM163, TMEM273, TMIGD3, TNFRSF10D, TNFRSF13C, TNRC18, TRANK1, TTC7A, UBE2E2, USP53, USP6NL, UST, VSIR, WASF2, WDFY2, WNT5A, XKR6, ZEB1, ZMYND11, ZNF608, ZNF652, ZNRF2, ZSWIM6
Column: 41467_2024_46315_MOESM4_ESM.xlsx-DLAM_genesets-Unnamed_13

Genes (421): A2M, ABRACL, ACADVL, ACP5, ACTB, ACTG1, ACTR2, ACTR3, ADA2, AKR1A1, AKR1B1, ALCAM, ALDOA, ANAPC11, ANAPC16, ANXA11, ANXA2, ANXA5, AP2S1, AP3S1, APLP2, APOC1, APOE, APRT, ARF1, ARHGAP18, ARHGDIA, ARL6IP1, ARPC1B, ARPC2, ARPC3, ARPC4, ARPC5, ASAH1, ATOX1, ATP1B1, ATP1B3, ATP5F1A, ATP5F1B, ATP5F1D, ATP5F1E, ATP5IF1, ATP5MC1, ATP5MC3, ATP5ME, ATP5PB, ATP6AP1, ATP6AP2, ATP6V0B, ATP6V0D1, ATP6V0E1, ATP6V1B2, ATP6V1F, ATP6V1G1, ATRAID, AURKAIP1, B2M, BAX, BBLN, BCAP31, BEX4, BLOC1S1, BLVRB, BNIP3L, BRI3, BSG, C11orf58, C19orf53, CALM1, CALM3, CALR, CANX, CAP1, CAPG, CAPZA1, CAPZA2, CAT, CCDC88A, CCL18, CD164, CD36, CD44, CD52, CD53, CD59, CD63, CD68, CD84, CD9, CD99, CDC37, CDC42, CFL1, CHCHD10, CHCHD2, CHI3L1, CHIT1, CISD2, CITED2, CLTA, COMT, COPE, CORO1B, COX14, COX17, COX5A, COX6A1, COX6C, COX8A, COXFA4, COXFA4L3, CPM, CREG1, CSDE1, CSTB, CTSA, CTSB, CTSD, CTSL, CTSS, CTSZ, CUTA, CXCL16, CYBA, CYP27A1, CYSTM1, DAB2, DAD1, DBI, DDAH2, DHRS9, DNAJC8, DNPH1, DPP7, DRAP1, DSTN, DYNLL1, DYNLRB1, EIF2S2, EIF4G2, EIF5, EIF5A, ELOB, ELOC, EMP1, ENO1, ENY2, EPB41L2, ERH, EVL, FABP4, FABP5, FBP1, FDX1, FERMT3, FGR, FKBP1A, FKBP2, FKBP8, FLNA, FTH1, FTL, FUCA1, GAPDH, GLIPR2, GLUL, GNAI2, GNAI3, GNG5, GPNMB, GPSM3, GPX1, GPX4, GRB2, GRN, GSTO1, GTF3A, GUK1, GUSB, GYPC, H2AJ, H2AZ1, HADHB, HEXB, HLA-A, HM13, HMGN1, HNRNPC, HSP90B1, HSPA5, HSPA8, HSPB1, HSPE1, IFI27L2, IFI6, IFNGR2, IGSF6, IL1RN, INSIG1, IQGAP1, ISCU, ITGB1, ITGB2, JPT1, KDELR2, LAMP1, LAMP2, LAMTOR5, LAPTM5, LCP1, LDHA, LGALS1, LGALS3, LGALS9, LGMN, LILRB4, LIMS1, LIPA, LITAF, LMAN2, LPL, LRP1, LRPAP1, LRRFIP1, LSM4, LSP1, LTA4H, LTAP1, LY6E, M6PR, MACROH2A1, MDH1, MFSD1, MGAT1, MGLL, MGST3, MICOS10, MICOS13, MMP9, MOB1A, MRPL20, MSN, MSR1, MTPN, MYDGF, MYL6, MZT2B, NAA20, NABP1, NAGK, NCF2, NDUFA13, NDUFA2, NDUFA6, NDUFAB1, NDUFAF3, NDUFB2, NDUFB4, NDUFB9, NDUFC1, NDUFC2, NDUFS5, NDUFS6, NEDD8, NENF, NICOL1, NOP10, NPC2, NUCKS1, NUPR1, OAZ1, OAZ2, OS9, OSTC, P4HB, PARK7, PDIA3, PDIA6, PEBP1, PFN1, PGAM1, PGK1, PHLDA1, PHPT1, PKM, PLA2G7, PLBD1, PLD3, PLEK, PLEKHB2, PLIN2, PLTP, POMP, PPDPF, PPIA, PPP1CA, PRDX1, PRDX5, PRDX6, PRR13, PSAP, PSMA4, PSMA7, PSMB3, PSMB6, PSMD8, PTMS, RAB11A, RAB13, RAB1A, RAB2A, RAB7A, RABAC1, RAD23A, RARRES1, REEP5, RGCC, RGS1, RHEB, RHOC, RHOG, RNF13, RNF181, RNF7, RNH1, RSL1D1, RTN4, S100A11, SAMHD1, SCARB2, SDC2, SDCBP, SDF2L1, SDS, SEC61B, SELENOT, SELENOW, SEPTIN7, SERBP1, SERF2, SET, SF3B5, SH3BGRL, SH3BGRL3, SH3GLB1, SLC66A3, SLIRP, SMCO4, SMIM30, SMS, SNRPB, SNX3, SOD2, SPARC, SPCS2, SPI1, SPP1, SQSTM1, SRI, SRP14, SRP9, SSR3, SSR4, SSU72, ST13, STMN1, STX7, SUMO1, SYNGR2, TACC1, TALDO1, TAX1BP1, TFRC, TGIF1, TGOLN2, TIMM13, TIMM8B, TIMP2, TIMP3, TLN1, TMBIM6, TMED10, TMED2, TMED9, TMEM147, TMEM230, TMEM59, TMSB4X, TPM4, TPP1, TRAM1, TRAPPC1, TREM2, TRMT112, TSC22D1, TSPO, TUBA1A, TUBA1B, TUBB, TXN, TYROBP, UBB, UBE2I, UBE2L3, UCP2, UFC1, UQCR10, UQCRC2, UQCRFS1, UQCRQ, USF2, VDAC1, VIM, VKORC1, VPS29, WDR1, YBX1, YWHAQ, YWHAZ, ZNF706, ZYX
Column: 41467_2024_46315_MOESM4_ESM.xlsx-DLAM_genesets-Unnamed_14

Genes (108): AHNAK, AIF1, ALOX5AP, AP1S2, AREG, ARRDC3, ATP5MG, BIRC3, BTF3, BTG1, CD14, CD74, CEBPB, CEBPD, CFP, CHMP1B, CLEC10A, COMMD6, CSF1R, CSNK2B, CST3, CXCL8, CXCR4, DDIT4, DDX5, DNAJA1, EEF1A1, EEF1B2, EEF1D, EGR1, EIF1, EIF3E, EMP3, FAU, FCER1A, FCGR2A, FCGR2B, FCN1, FEZ2, FGL2, FKBP5, FN1, FOLR2, FOS, FOSB, GSN, H3-3B, HERPUD1, HLA-DMA, HLA-DPA1, HLA-DPB1, HLA-DQA1, HLA-DQB1, HLA-DRA, HLA-DRB1, HLA-DRB5, IER2, IFI16, IFITM2, ITM2B, JAML, JUNB, KLF2, LST1, LYVE1, MAFB, MCL1, MEF2C, MGST2, MS4A6A, NACA, NAMPT, NDUFB5, NDUFV2, NFKBIA, NOP53, PABPC1, PHACTR1, PNRC1, PTMA, RACK1, RHOB, RNASE1, RNASE6, RSL24D1, S100A4, SAT1, SERPINA1, SKP1, SLC25A6, SNX10, SOCS3, SPG21, SRGN, SRSF3, STK17B, SYF2, TIMP1, TNFAIP3, TPT1, TSC22D3, UBA52, UQCRB, VSIG4, VSIR, XRCC5, ZFP36, ZFP36L2
Column: 41467_2024_46315_MOESM4_ESM.xlsx-DLAM_genesets-Unnamed_15

Genes (29): ANXA1, ANXA2, APOC1, APOE, CCL2, CD63, CD9, CSTB, CTSB, CTSD, EMP3, FABP5, FN1, GAPDH, LGALS1, MMP9, MYL6, NPC2, PFN1, PSAP, RNASE1, S100A10, S100A11, S100A4, S100A6, SERF2, SH3BGRL3, SPP1, VIM
Column: 41467_2024_46315_MOESM4_ESM.xlsx-DLAM_genesets-Unnamed_16

Genes (93): ACTG1, ADK, ALAS1, APOC1, APOC2, APOE, ASAH1, ATP6V1F, BTG1, C3AR1, CALM1, CCL3, CD36, CD74, CD83, CD9, CEBPA, CHI3L1, CLEC19A, CSTB, CTSD, CTSL, CXCR4, DBI, DHRS9, DNASE2, EDN1, FABP3, FABP5, FAM20C, FTH1, GABARAPL1, GADD45G, GALNT1, GLDN, GPNMB, GYPC, HLA-DMA, HLA-DPA1, HLA-DPB1, HLA-DQA2, HLA-DQB1, HLA-DRA, HLA-DRB1, HLA-DRB5, ID2, IER5L, IL4I1, ITGAX, KCNJ2, KCNMA1, KLF6, LGALS1, LGALS3, LILRA4, LIMS1, LIPA, LITAF, LPL, LRRC39, MAFB, MPDZ, MS4A7, MSR1, MYO1E, NAP1L1, NIBAN1, NPL, OLR1, PADI2, PDGFA, PDPN, PLA2G7, PTCRA, PTGER4, RAMP1, RASGEF1B, RTTN, S100A11, SCIN, SCPEP1, SGK1, SLC11A1, SLC1A3, SOCS6, SPP1, SQSTM1, TGFBR1, TIGD4, TMEM144, TREM2, UBE2J1, WIPF3
Column: 41467_2024_46315_MOESM4_ESM.xlsx-DLAM_genesets-Unnamed_17

Genes (81): ABCG2, ACY3, ADGRG1, ADI1, ALOX5AP, BATF3, BST2, C12orf75, CCND1, CD40, CEBPB, CKB, CRYBB1, CST3, DAAM1, EBI3, EGFL7, EPSTI1, FCGR3A, FGL2, FOLR2, FSCN1, GSTM3, HAMP, HBB, HCST, HSP90B1, HSPA1B, HSPA5, IER3, IFI44L, IFI6, IFIT1, IFIT3, IFITM3, IFT74, IGF1, IGSF21, IL3RA, JAG1, KCNK6, LAP3, LYVE1, MNDA, MRC1, NBL1, NCF1, NFKBIA, NRIP1, OAS1, OLFML3, PARP14, PLAT, PLTP, PMEPA1, PPM1K, RGS18, RHOB, RNASE6, RNF213, SELENBP1, SERPINB9, SFMBT2, SLC12A5, SLC40A1, SLC7A8, SRGAP1, SRGAP2B, SRGAP2C, SSBP2, STAB1, SUCNR1, TLE4, TNFSF10, TRIM22, TRMT1, TUBB, USP53, VSIG4, XAF1, XBP1
Column: 41467_2024_46315_MOESM4_ESM.xlsx-DLAM_genesets-Unnamed_18

Genes (199): ABRACL, ACTB, ACTG1, ACTR3, AKR1A1, AKR1B1, ALDOA, ANAPC11, ANXA11, ANXA2, ANXA5, AP3S1, APLP2, APRT, ARHGAP18, ARL6IP1, ARPC1B, ARPC2, ARPC3, ARPC5, ATP1B1, ATP1B3, ATP5F1B, ATP5F1E, ATP5ME, ATP6AP1, ATP6V0D1, ATP6V0E1, AURKAIP1, B2M, BCAP31, BNIP3L, BRI3, CALM3, CAP1, CAPZA1, CD164, CD44, CD63, CD84, CD99, CDC42, CFL1, CHCHD10, CHCHD2, CITED2, CLTA, COMT, COPE, CORO1B, COX6A1, COX6C, COX8A, COXFA4, CPM, CREG1, CSTB, CTSB, CTSL, CTSS, CTSZ, CYBA, CYSTM1, DBI, DHRS9, DNPH1, DSTN, DYNLL1, EIF4G2, ELOB, ENO1, EPB41L2, ERH, EVL, FABP5, FBP1, FDX1, FGR, FTH1, FTL, FUCA1, GAPDH, GLUL, GNAI3, GPNMB, GPX4, GRN, GSTO1, GTF3A, GUSB, H2AZ1, HADHB, HLA-A, HSP90B1, HSPA8, HSPB1, IGSF6, INSIG1, IQGAP1, ISCU, ITGB1, ITGB2, LAMTOR5, LCP1, LDHA, LGALS1, LGALS9, LGMN, LILRB4, LIPA, LRP1, LRPAP1, LRRFIP1, LSM4, LSP1, LTA4H, LTAP1, MDH1, MFSD1, MGAT1, MGST3, MICOS10, MSR1, MTPN, MYL6, NCF2, NDUFA2, NEDD8, NPC2, NUCKS1, P4HB, PARK7, PDIA3, PDIA6, PEBP1, PFN1, PGAM1, PGK1, PKM, PLA2G7, PLBD1, PLEK, PLIN2, PPDPF, PPP1CA, PRDX1, PRDX6, PRR13, PSMA7, PSMB3, PSMD8, RAB13, RAB2A, RAD23A, RGS1, RHOG, RNF181, RTN4, S100A11, SAMHD1, SCARB2, SDCBP, SERBP1, SERF2, SET, SH3BGRL, SH3BGRL3, SLIRP, SNRPB, SNX3, SOD2, SPCS2, SPI1, SPP1, SRI, SRP9, SSR4, TALDO1, TIMM13, TIMP2, TLN1, TMED10, TMED2, TMED9, TMEM59, TMSB4X, TPM4, TPP1, TSPO, TUBA1B, TYROBP, UBB, UCP2, UQCRFS1, VIM, WDR1, YBX1, YWHAZ, ZYX
Column: 41467_2024_46315_MOESM5_ESM.xlsx-LAM_and_DAM_genes_in_BHLHE4041-Human_and_mouse_LAM_and_DAM_genes_in_BHLHE40_and_BHLHE41_human_and_mouse_regulons_see_BHLHE40_41_regulons_sheet

Genes (296): A2M, ACADVL, ACTB, ACTG1, ACTR2, ACTR3, AKR1A1, AKR1B1, ALCAM, ALDOA, ANAPC11, ANAPC16, ANXA11, ANXA2, APLP2, APOC1, APOE, APRT, ARHGAP18, ARHGDIA, ARPC1B, ARPC2, ARPC3, ASAH1, ATP1B1, ATP1B3, ATP5F1A, ATP5F1B, ATP5F1E, ATP5MC1, ATP5MC3, ATP5ME, ATP6AP2, ATP6V0B, ATP6V0D1, ATP6V0E1, ATP6V1B2, ATP6V1G1, B2M, BAX, BEX4, BLVRB, BNIP3L, BRI3, CALM1, CALM3, CALR, CANX, CAP1, CAPG, CAPZA1, CAPZA2, CAT, CCDC88A, CD164, CD44, CD53, CD59, CD63, CD68, CD84, CD9, CD99, CDC37, CDC42, CFL1, CHCHD10, CHCHD2, CHI3L1, CITED2, CLTA, COMT, COPE, COX17, COX6C, COX8A, COXFA4, CPM, CREG1, CSDE1, CSTB, CTSA, CTSB, CTSD, CTSL, CTSS, CTSZ, CUTA, CXCL16, CYBA, CYP27A1, DAB2, DBI, DDAH2, DHRS9, DNPH1, DPP7, DRAP1, DSTN, DYNLL1, EIF5A, ELOB, ELOC, ENO1, EPB41L2, ERH, EVL, FERMT3, FKBP2, FKBP8, FTH1, FTL, GAPDH, GLIPR2, GNAI2, GPNMB, GPSM3, GPX1, GRB2, GRN, GSTO1, GTF3A, GUK1, GUSB, GYPC, H2AJ, H2AZ1, HADHB, HEXB, HLA-A, HM13, HMGN1, HNRNPC, HSP90B1, HSPA5, HSPA8, HSPB1, HSPE1, IFI27L2, IFI6, IFNGR2, IGSF6, IQGAP1, ISCU, ITGB1, ITGB2, JPT1, KDELR2, LAMP1, LAMP2, LAMTOR5, LAPTM5, LCP1, LDHA, LGALS1, LGALS9, LGMN, LILRB4, LIMS1, LIPA, LITAF, LPL, LRP1, LRPAP1, LRRFIP1, LSM4, LSP1, LY6E, M6PR, MACROH2A1, MDH1, MFSD1, MGAT1, MGLL, MGST3, MICOS10, MICOS13, MRPL20, MSN, MSR1, MYDGF, MYL6, MZT2B, NAA20, NAGK, NDUFA2, NDUFA6, NDUFAB1, NDUFB2, NDUFB9, NDUFS6, NEDD8, NICOL1, NOP10, NPC2, NUCKS1, OAZ1, OAZ2, OSTC, P4HB, PDIA3, PDIA6, PEBP1, PFN1, PGAM1, PGK1, PKM, PLA2G7, PLBD1, PLD3, PLEK, PLTP, POMP, PPDPF, PPIA, PRDX1, PRDX6, PRR13, PSAP, PSMA7, PTMS, RAB13, RAB1A, RAB7A, REEP5, RGS1, RHEB, RHOC, RNF13, RNF181, RNH1, RTN4, S100A11, SAMHD1, SCARB2, SDC2, SDCBP, SDF2L1, SEC61B, SELENOT, SELENOW, SERF2, SH3BGRL, SH3BGRL3, SLIRP, SMCO4, SMIM30, SMS, SNRPB, SNX3, SOD2, SPI1, SPP1, SQSTM1, SRI, SRP14, SSR4, ST13, STMN1, STX7, SUMO1, SYNGR2, TALDO1, TGIF1, TIMP2, TLN1, TMED10, TMED2, TMED9, TMEM147, TMEM230, TMEM59, TMSB4X, TPP1, TRAM1, TRAPPC1, TREM2, TSPO, TUBA1A, TUBA1B, TUBB, TXN, TYROBP, UBB, UBE2I, UBE2L3, UCP2, UQCRC2, USF2, VDAC1, VPS29, WDR1, YBX1, YWHAQ, YWHAZ, ZYX
Column: 41467_2024_46315_MOESM5_ESM.xlsx-LAM_and_DAM_genes_in_BHLHE4041-Unnamed_1

Genes (319): A2M, ACADVL, ACP5, ACTB, ACTR2, AIF1, AKR1A1, AKR1B1, ALCAM, ALDOA, ALOX5AP, ANAPC11, ANXA5, AP3S1, APOC1, APOE, APRT, ARF1, ARHGAP18, ARHGDIA, ARPC1B, ARRDC3, ASAH1, ATOX1, ATP1B1, ATP1B3, ATP5F1A, ATP5F1E, ATP5MC1, ATP5MC3, ATP5ME, ATP5MG, ATP6V0B, ATP6V0D1, ATP6V0E1, ATP6V1B2, ATP6V1F, ATP6V1G1, ATRAID, B2M, BAX, BBLN, BLOC1S1, BLVRB, BRI3, BSG, BTF3, BTG1, C11orf58, C19orf53, CALR, CANX, CAP1, CAPG, CCDC88A, CD164, CD44, CD52, CD59, CD63, CD68, CD9, CDC42, CEBPB, CEBPD, CFL1, CHI3L1, CHIT1, CHMP1B, CISD2, CITED2, CLTA, COMMD6, CORO1B, COX14, COX5A, COXFA4L3, CPM, CREG1, CSF1R, CSTB, CTSA, CTSB, CTSD, CTSL, CTSS, CTSZ, CUTA, CXCL16, CYSTM1, DAB2, DAD1, DBI, DDIT4, DDX5, DHRS9, DNAJA1, DNAJC8, DNPH1, DPP7, DRAP1, DSTN, DYNLL1, EEF1A1, EEF1B2, EEF1D, EGR1, EIF1, EIF3E, EIF4G2, EIF5, EIF5A, ELOB, EMP1, ENO1, EPB41L2, EVL, FABP5, FAU, FBP1, FDX1, FERMT3, FGL2, FGR, FKBP1A, FKBP5, FKBP8, FOS, FOSB, FTL, FUCA1, GAPDH, GLIPR2, GNG5, GPNMB, GPX1, GPX4, GRB2, GRN, GSN, GSTO1, GTF3A, GUSB, GYPC, H2AJ, H2AZ1, H3-3B, HERPUD1, HEXB, HLA-DMA, HLA-DPA1, HLA-DPB1, HLA-DQB1, HM13, HMGN1, HNRNPC, HSP90B1, HSPA5, HSPA8, HSPB1, HSPE1, IER2, IFNGR2, IL1RN, INSIG1, ISCU, ITGB1, ITGB2, JUNB, KLF2, LAMP1, LAMTOR5, LCP1, LDHA, LGALS3, LGALS9, LGMN, LILRB4, LIMS1, LIPA, LITAF, LMAN2, LPL, LRP1, LRRFIP1, LSP1, LTAP1, LY6E, M6PR, MACROH2A1, MDH1, MEF2C, MFSD1, MGAT1, MGLL, MGST2, MGST3, MICOS10, MICOS13, MOB1A, MRPL20, MS4A6A, MSR1, MYL6, MZT2B, NABP1, NAGK, NAMPT, NCF2, NDUFA2, NDUFA6, NDUFAB1, NDUFAF3, NDUFB2, NDUFB9, NDUFC2, NDUFS5, NDUFS6, NDUFV2, NICOL1, NOP10, NOP53, NUCKS1, OAZ2, OS9, OSTC, P4HB, PABPC1, PDIA3, PDIA6, PEBP1, PFN1, PHACTR1, PHPT1, PKM, PLBD1, PLD3, PLEKHB2, PLIN2, PPDPF, PPIA, PRDX1, PRDX5, PSAP, PTMA, RAB11A, RAB2A, RAB7A, RABAC1, RACK1, RARRES1, RGS1, RHEB, RHOB, RHOC, RNF13, RNF181, RNF7, RNH1, RSL1D1, RTN4, SCARB2, SDC2, SDCBP, SDF2L1, SERBP1, SERF2, SET, SF3B5, SNRPB, SOCS3, SOD2, SPARC, SQSTM1, SRGN, SRP14, SRSF3, SSR3, SSU72, STK17B, STMN1, STX7, TALDO1, TFRC, TGIF1, TIMM13, TIMM8B, TIMP2, TMBIM6, TMED10, TMED9, TMEM147, TMEM230, TNFAIP3, TPM4, TPP1, TPT1, TRAPPC1, TSC22D1, TUBA1B, TUBB, TXN, UBB, UBE2I, UCP2, UQCRC2, UQCRFS1, USF2, VDAC1, VKORC1, VPS29, VSIR, WDR1, YBX1, YWHAQ, YWHAZ, ZFP36L2, ZNF706, ZYX
Column: 41467_2024_46315_MOESM5_ESM.xlsx-LAMandDAM_genes_with_promoter_p-Human_and_mouse_LAM_and_DAM_genes_with_promoters_proxy-bound_by_BHLHE40_and_or_BHLHE41

Genes (125): AIF1, AKR1A1, AKR1B1, ALDOA, ANXA5, APRT, ARF1, ARHGDIA, ATOX1, ATP1B1, ATP1B3, ATP5ME, ATP6V0B, ATP6V0D1, ATP6V0E1, ATP6V1G1, ATRAID, BAX, BLOC1S1, BLVRB, BRI3, BSG, CALR, CANX, CD164, CD9, CFL1, CHIT1, CISD2, CITED2, CORO1B, COX14, CSF1R, CSTB, CTSA, CTSB, CTSD, CUTA, DAD1, DDX5, DNAJC8, DNPH1, DPP7, DRAP1, EEF1A1, EIF3E, ENO1, EVL, FKBP1A, FKBP8, GAPDH, GLIPR2, GPX1, GRB2, GTF3A, H2AZ1, HERPUD1, HEXB, HLA-DMA, HSP90B1, HSPA5, HSPB1, HSPE1, INSIG1, LAMP1, LAMTOR5, LCP1, LDHA, LGALS9, LIMS1, LIPA, LPL, LTAP1, M6PR, MEF2C, MFSD1, MGLL, MICOS10, MICOS13, MSR1, NCF2, NDUFB2, NDUFB9, NDUFS6, NICOL1, NOP10, PABPC1, PFN1, PHACTR1, PHPT1, PLD3, PLIN2, PPIA, PRDX1, PSAP, PTMA, RAB7A, RABAC1, RNH1, RTN4, SDCBP, SERBP1, SERF2, SET, SRGN, SSR3, STK17B, STMN1, STX7, TIMM13, TIMM8B, TIMP2, TMED10, TNFAIP3, TSC22D1, TUBA1B, TUBB, TXN, UCP2, UQCRC2, VDAC1, VKORC1, YBX1, ZFP36L2, ZNF706
Column: 41467_2024_46315_MOESM5_ESM.xlsx-LAMandDAM_genes_with_promoter_p-Unnamed_1

Genes (52): A2M, ALDOA, ATP1B1, ATP6V1F, BAX, BBLN, BCAP31, BRI3, BSG, CALM3, CHIT1, CLEC10A, COXFA4L3, CTSA, CTSB, CTSD, CTSL, CTSZ, DAB2, DNPH1, EEF1A1, EVL, FCN1, FERMT3, FTH1, FTL, FUCA1, HLA-DPA1, HLA-DPB1, HLA-DQA1, HLA-DQB1, HLA-DRA, HLA-DRB1, HLA-DRB5, KLF2, LAMP1, LGMN, LIPA, LTAP1, LY6E, MEF2C, PLA2G7, PLD3, PLIN2, S100A4, SDS, SPARC, STK17B, TIMM8B, TIMP3, TSC22D1, TSC22D3
Column: 41467_2024_46315_MOESM5_ESM.xlsx-Genes_in_most_significant_RRHO-Genes_in_most_significant_overlaps_from_rank-rank_hypergeometric_overlap_RRHO_analyses

Genes (217): ACADVL, ACP5, ACTB, ALDOA, ANAPC11, ANXA5, AP1S2, AP2S1, APLP2, ARPC1B, ARPC2, ARPC4, ATOX1, ATP1B1, ATP5MC1, ATP5MC3, ATP5ME, ATP6AP1, ATP6AP2, ATP6V0B, ATP6V0D1, ATP6V1G1, ATRAID, AURKAIP1, BAX, BBLN, BCAP31, BIRC3, BLOC1S1, BLVRB, BRI3, BSG, BTF3, C19orf53, CALM3, CALR, CAPG, CD36, CD59, CD63, CD68, CD74, CDC37, CFL1, CHCHD10, CISD2, CITED2, CLEC10A, COMT, CORO1B, COX14, COX5A, COX8A, CREG1, CSTB, CTSA, CTSB, CTSD, CTSL, CTSZ, CUTA, CXCL8, CXCR4, CYBA, CYP27A1, DAB2, DAD1, DNPH1, DYNLL1, EEF1A1, EEF1B2, EIF1, EIF3E, EIF5A, EMP1, ENO1, EVL, FERMT3, FEZ2, FKBP1A, FKBP5, FOSB, FTL, FUCA1, GNG5, GRN, GUK1, GUSB, H2AZ1, H3-3B, HEXB, HLA-DMA, HLA-DPA1, HLA-DPB1, HLA-DQA1, HLA-DQB1, HLA-DRA, HLA-DRB1, HLA-DRB5, HM13, HSP90B1, HSPA5, HSPA8, HSPB1, HSPE1, IFI6, IFNGR2, IL1RN, INSIG1, ISCU, ITGB2, KLF2, LAMP1, LAMTOR5, LAPTM5, LGALS3, LGMN, LIPA, LMAN2, LRPAP1, LSM4, LSP1, LY6E, M6PR, MCL1, MEF2C, MFSD1, MGAT1, MGLL, MICOS10, MMP9, MRPL20, MZT2B, NACA, NCF2, NDUFA2, NDUFAB1, NDUFAF3, NDUFB2, NDUFB4, NDUFB9, NDUFC2, NDUFS5, NDUFS6, NEDD8, NENF, NFKBIA, NICOL1, NOP10, NOP53, NPC2, OS9, P4HB, PABPC1, PDIA3, PDIA6, PFN1, PGAM1, PGK1, PHPT1, PKM, PLA2G7, PLBD1, PLD3, PPP1CA, PRDX5, PSAP, PSMA7, PSMB6, RABAC1, RGCC, RHOB, RNH1, RSL24D1, S100A11, SAT1, SCARB2, SDF2L1, SDS, SEC61B, SELENOW, SERF2, SERPINA1, SF3B5, SNRPB, SNX3, SOCS3, SPARC, SPI1, SRSF3, SSU72, SYF2, SYNGR2, TGOLN2, TIMM13, TIMM8B, TIMP2, TIMP3, TMBIM6, TMED9, TMEM147, TMEM230, TMEM59, TNFAIP3, TRAPPC1, TSC22D1, TSC22D3, TUBA1A, TUBA1B, TUBB, TXN, TYROBP, UBB, UQCR10, WDR1, YBX1, ZYX
Column: 41467_2024_46315_MOESM5_ESM.xlsx-Genes_in_most_significant_RRHO-Unnamed_2

Genes (281): ABRACL, ACADVL, ACP5, AKR1A1, AKR1B1, ALDOA, ANAPC11, ANXA2, ANXA5, AP1S2, AP2S1, AP3S1, APLP2, ARF1, ARHGDIA, ARPC1B, ARPC2, ARPC4, ASAH1, ATOX1, ATP1B1, ATP1B3, ATP5F1A, ATP5F1D, ATP5F1E, ATP5MC1, ATP5MC3, ATP5PB, ATP6AP1, ATP6AP2, ATP6V0B, ATP6V0D1, ATP6V0E1, ATP6V1B2, ATP6V1F, ATP6V1G1, ATRAID, AURKAIP1, B2M, BAX, BBLN, BCAP31, BEX4, BIRC3, BLOC1S1, BLVRB, BRI3, BSG, BTF3, BTG1, C19orf53, CALM3, CALR, CANX, CAPG, CD36, CD53, CD59, CD63, CD68, CD74, CD84, CDC37, CFL1, CHCHD10, CISD2, CITED2, CLEC10A, CLTA, COMT, CORO1B, COX14, COX17, COX5A, COX6A1, COX6C, COX8A, CPM, CREG1, CSNK2B, CSTB, CTSA, CTSB, CTSD, CTSL, CTSS, CTSZ, CUTA, CXCL8, CXCR4, CYBA, CYSTM1, DAB2, DAD1, DDIT4, DNPH1, DPP7, DSTN, DYNLL1, EEF1A1, EEF1B2, EGR1, EIF1, EIF3E, EIF5A, EMP1, ENO1, FABP5, FERMT3, FKBP1A, FKBP5, FOSB, FTL, FUCA1, GAPDH, GNG5, GPNMB, GPX4, GRN, GSTO1, GUK1, GUSB, GYPC, H3-3B, HADHB, HERPUD1, HEXB, HLA-DMA, HLA-DPA1, HLA-DPB1, HLA-DQA1, HLA-DQB1, HLA-DRA, HLA-DRB1, HLA-DRB5, HM13, HSP90B1, HSPA5, HSPA8, HSPE1, IER2, IFI6, IFITM2, IFNGR2, IL1RN, INSIG1, ISCU, ITGB2, JPT1, JUNB, KDELR2, KLF2, LAMP1, LAMP2, LAMTOR5, LAPTM5, LGALS3, LGMN, LIPA, LMAN2, LPL, LRP1, LRPAP1, LSM4, LTAP1, LY6E, M6PR, MCL1, MDH1, MFSD1, MGAT1, MGLL, MGST3, MICOS10, MMP9, MSR1, NCF2, NDUFA2, NDUFAB1, NDUFAF3, NDUFB2, NDUFB4, NDUFB9, NDUFC1, NDUFC2, NDUFS5, NDUFS6, NEDD8, NENF, NFKBIA, NICOL1, NOP10, NOP53, NPC2, OS9, OSTC, P4HB, PABPC1, PARK7, PDIA3, PDIA6, PEBP1, PFN1, PGAM1, PGK1, PHPT1, PKM, PLA2G7, PLBD1, PLD3, PLEKHB2, PLIN2, PNRC1, PRDX1, PRDX5, PSAP, PSMA7, PSMB3, PSMB6, PSMD8, RAB1A, RAB2A, REEP5, RNF13, RNF7, RNH1, RSL24D1, RTN4, S100A11, SAT1, SCARB2, SDC2, SDF2L1, SDS, SEC61B, SELENOT, SELENOW, SERF2, SERPINA1, SF3B5, SNX3, SOCS3, SPARC, SPCS2, SQSTM1, SRSF3, SSU72, SYF2, TALDO1, TGIF1, TGOLN2, TIMM13, TIMM8B, TIMP2, TIMP3, TMBIM6, TMED10, TMED2, TMED9, TMEM147, TMEM230, TMEM59, TNFAIP3, TRAM1, TREM2, TRMT112, TSC22D1, TSC22D3, TUBA1A, TUBA1B, TUBB, TXN, TYROBP, UBB, UBE2L3, UQCR10, UQCRC2, UQCRQ, VDAC1, WDR1, YBX1
Column: 41467_2024_46315_MOESM5_ESM.xlsx-Genes_in_most_significant_RRHO-Unnamed_4

Paper: PMC10917780 (part 2 of 3)
